Paper: PMC7036257
Gene lists read by software from the paper's tables and supplementary files (Rummagene). Names were converted to human gene symbols, whatever the organism studied; row order is not kept.

Column: 12935_2020_1139_MOESM1_ESM.docx-0-Gene_Symbol
Caption: (TCGA) data using TANRIC (http://ibl.mdanderson.org/tanric/_design/basic/index.html). Among the genes positively associated with DANCR (Additional file **1**)  Additional file 1: Table S1. The genes associated with DANCR in cervical cancer from TCGA data
Genes (49): FAM53C, SLC25A23, GOT1, MXI1, SUPV3L1, UROS, POU5F1B, FARSA, ACTR3B, ACVR2B, FRAT1, AKAP1, SDHAF3, SFT2D3, ECSIT, MRPS25, PSTK, ASB13, IMPDH2, ZNF589, CLN3, MAZ, SFXN4, CHDH, H2AZ1, ECHS1, DAZAP1, TMEM161A, TUBGCP2, PRDX2, MEPCE, NT5DC2, FBXW9, FRAT2, TPRN, ABHD14B, COQ8A, BCCIP, SLC68A1, TEX264, SAPCD2, GCDH, ZNF485, KCNJ11, TIMM21, TMEM97, ZFYVE27, MRPS16, CHERP
